Paper: PMC6635360
Source: Rummagene, which extracts columns of genes from supplementary tables. Genes are given as human symbols even where the study used another organism, and not in the table's order.

Column: 41598_2019_Article_46805.nxml--Gene
Caption: S5. The resulting correlation coefficients and the respective p values are shown in Table **6**  Significant correlations between significantly altered gene expressions in 4C-biopsies (compared to pediatric controls) and 4 C patient data*KCNN3IL10TNFCA2CDKN2AFGF2NOS2COL2A1TRPV6HMGA1VNN1SP7DDIT3MGPELNTIMP2VCANMMP2COL6A2RELAENPP1LTBP3HSP90B1TIMP1COL1A2BMP1
Genes (26): COL2A1, NOS2, VCAN, FGF2, LTBP3, HSP90B1, DDIT3, TRPV6, COL1A2, VNN1, HMGA1, CA2, CDKN2A, BMP1, COL6A2, IL10, ELN, TIMP2, TIMP1, MGP, ENPP1, TNF, MMP2, KCNN3, RELA, SP7

Column: 41598_2019_46805_MOESM1_ESM.docx-0-Acronym
Caption: acronyms and the respective full names of all genes are given in Supplementary Table **S1**  Supplementary Dataset 1
Genes (54): AGER, COL1A2, MMP2, COL2A1, MMP9, BMP1, BMP2, SMAD6, RYR3, NOS2, S100G, MYD88, CASP3, BAX, CDKN2A, CA2, MGP, LTBP3, MMP7, S100A12, PPARG, SPP1, ACAN, SLC25A15, ADIPOQ, SP7, SOST, BMP7, AXIN2, CRP, NFKB1, MMP14, COMP, NOS3, ALPL, MMP1, AHSG, RUNX2, ANGPT2, COL6A2, BMP3, CASP8, SFRP4, PGK1, ADAMTS7, NOS1, RELA, ANKH, AGTR2, MMP8, PPIA, PRKG1, BGLAP, MMP3

Column: 41598_2019_46805_MOESM1_ESM.docx-0-Acronym_1
Caption: acronyms and the respective full names of all genes are given in Supplementary Table **S1**  Supplementary Dataset 1
Genes (39): IFNG, TGFBR1, KCNN4, TGFBR2, HSP90B1, ELN, KCNMA1, TRIM24, TGFB1, VCAN, TNFRSF11B, VNN1, KL, TNF, TGM2, DDR1, VDR, TRPV6, ENPP1, EPHX2, TIMP2, HMGB1, FTL, TRPV5, FGF23, HSPG2, CCN2, HMGA1, EIF2B1, HSPA5, HPRT1, TIMP1, IL10, DDIT3, FGF2, FBN1, HMOX1, KCNN3, ELF1

Column: 41598_2019_46805_MOESM1_ESM.docx-1-Gene
Caption: acronyms and the respective full names of all genes are given in Supplementary Table **S1**  Supplementary Dataset 1
Genes (8): COL1A2, COL2A1, MYD88, MMP2, ELN, FBN1, KL, VCAN

Column: 41598_2019_46805_MOESM1_ESM.docx-2-Gene
Caption: acronyms and the respective full names of all genes are given in Supplementary Table **S1**  Supplementary Dataset 1
Genes (8): PRKG1, TGM2, HMGB1, TNFRSF11B, KCNMA1, SFRP4, NFKB1, FTL

Column: 41598_2019_46805_MOESM1_ESM.docx-3-Gene
Caption: acronyms and the respective full names of all genes are given in Supplementary Table **S1**  Supplementary Dataset 1
Genes (5): DDIT3, MYD88, TIMP2, HSPG2, FTL
